Paper: PMC12202031
Source: Rummagene, which extracts columns of genes from supplementary tables. Genes are given as human symbols even where the study used another organism, and not in the table's order.

Column: euaf103_supplementary_data.xls-Supplemental_Table_1-Unnamed_4
Genes (24): KCNE1, FPGT-TNNI3K, TNNI3K, TWNK, KCNA5, SYNE1, CASQ2, KCNK17, TTN, NKX2-5, LMNA, CLCA2, TRPM4, DES, SCN5A, GJA5, MYBPC3, TET2, DSP, PKP2, AKAP10, KCNH2, SCN1B, MYH7

Column: euaf103_supplementary_data.xls-Supplemental_Table_3-Unnamed_6
Genes (6): TTN, MYH7, LMNA, TNNI3K, SCN5A, TRPM4

Column: euaf103_supplementary_data.xls-Supplemental_Table_4-Unnamed_4
Genes (5): LMNA, SCN5A, TRPM4, TTN, TNNI3K
